Source: Rummagene, which extracts columns of genes from supplementary tables. Genes are given as human symbols even where the study used another organism, and not in the table's order.

Genes (674): AACS, AAMDC, ABCB10, ABCB6, ABCB8, ACAA1, ACAA2, ACACA, ACACB, ACAD10, ACAD11, ACAD9, ACADL, ACADM, ACADS, ACADSB, ACADVL, ACAT1, ACAT2, ACER1, ACER2, ACO1, ACO2, ACOT13, ACOT2, ACOT9, ACOX2, ACOX3, ACP6, ACSL1, ACSL3, ACSL4, ACSL5, ACSM1, ACSM2A, ACSM2B, ACSM3, ACSS1, ACSS2, ACYP1, ACYP2, ADHFE1, ADPGK, ADPRM, AFG3L2, AGPAT5, AIFM1, AK2, AK3, AKAP1, AKAP10, ALDH3B1, ALDOA, ALDOB, ALDOC, ALKBH1, ALKBH2, ALKBH3, ALOX12, ALOX5, APEX2, APIP, ASAH1, ASAH2, ASAH2B, ATAD3A, ATAD3B, ATAD3C, ATF2, ATF4, ATP10D, ATP2A2, ATP2A3, ATP5F1A, ATP5F1B, ATP5F1C, ATP5F1D, ATP5F1E, ATP5IF1, ATP5MC1, ATP5MC2, ATP5MC3, ATP5ME, ATP5MF, ATP5MG, ATP5PB, ATP5PD, ATP5PF, ATP5PO, ATPAF1, ATPAF2, ATXN3, BAX, BCL2, BCL2L13, BCS1L, BDH1, BID, BLOC1S1, BNIP3, BNIP3L, CALR, CASP3, CCL2, CCNB1, CCT7, CDC25C, CDK1, CDK7, CDKN1A, CEBPA, CEBPB, CEBPE, CEP89, CERS2, CERS5, CHCHD1, CHCHD3, CHCHD4, CHCHD6, CHKA, CHKB, CHPT1, CISD1, CISD2, CKMT1A, CKMT1B, CKMT2, CLIC4, CLPB, CLPP, CLPX, COQ2, COQ4, COQ6, COQ7, COQ8A, COX10, COX11, COX15, COX17, COX18, COX4I1, COX4I2, COX5A, COX5B, COX6A1, COX6A2, COX6B1, COX6B2, COX6C, COX7A1, COX7A2, COX7A2L, COX7B, COX7C, COX8A, COX8C, COXFA4, CPS1, CPT1A, CPT1B, CPT1C, CPT2, CREB1, CS, CTU1, CUTC, CYBA, CYBB, CYC1, CYCS, CYP11A1, CYP11B1, CYP11B2, CYP21A2, CYP24A1, CYP27A1, CYP27B1, CYP51A1, DARS2, DDIT3, DDIT4, DDX3X, DECR1, DENR, DEPTOR, DGAT2L6, DGUOK, DHCR7, DHFR, DIABLO, DLD, DLST, DMAC2L, DNA2, DNAJA3, DNAJB1, DNAJC11, DNAJC15, DNAJC4, DNAJC9, DNLZ, DNM1L, DUT, ECH1, ECHDC3, ECHS1, ECI2, EEF1AKMT3, EGLN3, EHHADH, EIF4G2, ELK1, EMC8, ENDOG, ENO1, ENO2, ENO3, ENOSF1, ENTPD7, ESRRA, ESRRB, ESRRG, ETFA, ETFB, ETFDH, ETFRF1, ETNK1, FABP4, FADS1, FADS2, FAHD1, FANCG, FAR1, FARS2, FASN, FBP1, FBP2, FH, FIS1, FOXM1, FXN, GABPA, GADD45GIP1, GALC, GALE, GALK1, GALT, GAPDH, GATC, GCK, GCLM, GDAP1, GFER, GFM1, GFM2, GK, GLS, GLS2, GLUD1, GOT2, GPAM, GPD2, GPI, GPX1, GPX4, GTPBP2, GTPBP3, H3-3B, H6PD, HADH, HADHA, HADHB, HARS1, HARS2, HERPUD1, HIF1A, HK1, HK2, HMGCL, HMGCR, HMGCS1, HMGCS2, HMOX1, HSCB, HSD17B10, HSP90AA1, HSPA9, HSPB7, HSPD1, HSPE1, HTRA2, IBA57, IDH1, IDH2, IDH3A, IDH3B, IDH3G, IMMP2L, IMMT, INO80, IREB2, ISCA1, ISCA2, ISCU, ITPR1, KARS1, KDSR, KGD4, KIF1B, L2HGDH, LARS2, LETM1, LIG3, LIPC, LIPF, LONP1, LRPPRC, LRRC59, LSS, LXN, LYRM1, LYRM2, LYRM4, LYRM7, MARCHF5, MCAT, MCU, MDH1, MDH2, MDM2, ME1, ME2, ME3, MECR, METTL1, MFF, MFN1, MFN2, MGME1, MICOS10, MICU1, MICU2, MIEF1, MIEF2, MIPEP, MMACHC, MPC1, MPC2, MPV17, MRM2, MRPL11, MRPL12, MRPL14, MRPL18, MRPL27, MRPL33, MRPL37, MRPL41, MRPL43, MRPL46, MRPL47, MRPL48, MRPL51, MRPL53, MRPL55, MRPL57, MRPL58, MRPS11, MRPS12, MRPS15, MRPS16, MRPS18C, MRPS23, MRPS24, MRPS25, MRPS30, MRPS5, MRPS7, MSMO1, MSRA, MSRB2, MTAP, MTOR, MTPAP, MTX1, MTX2, MUL1, MUTYH, NADSYN1, NAMPT, NARS2, NDUFA1, NDUFA10, NDUFA11, NDUFA12, NDUFA13, NDUFA2, NDUFA3, NDUFA5, NDUFA6, NDUFA7, NDUFA8, NDUFA9, NDUFAB1, NDUFAF1, NDUFAF2, NDUFB10, NDUFB11, NDUFB2, NDUFB3, NDUFB4, NDUFB5, NDUFB6, NDUFB7, NDUFB8, NDUFB9, NDUFC1, NDUFC2, NDUFS1, NDUFS2, NDUFS3, NDUFS4, NDUFS5, NDUFS6, NDUFS7, NDUFS8, NDUFV1, NDUFV2, NDUFV3, NFE2L2, NFS1, NFU1, NMNAT2, NMNAT3, NMRK1, NMRK2, NNMT, NNT, NOA1, NOS1, NOS2, NOS3, NOX1, NOXA1, NOXO1, NPC2, NQO1, NRF1, NSDHL, NUDT1, OGDH, OGG1, OMA1, OPA1, ORC4, OTC, OXA1L, OXSM, PACRG, PARK7, PARL, PARP1, PARP2, PCCA, PCCB, PCK1, PCK2, PCYT1A, PCYT1B, PCYT2, PDHA1, PDHA2, PDHB, PDHX, PDK1, PDK2, PDK4, PDP1, PDP2, PDSS1, PDSS2, PECR, PEMT, PERM1, PET100, PFKFB1, PFKL, PFKM, PFKP, PGAM1, PGAM2, PGAM5, PGD, PGK1, PGLS, PHB1, PHB2, PI4K2A, PI4K2B, PI4KA, PI4KB, PIF1, PINK1, PIP4K2B, PISD, PKLR, PKM, PLA2G15, PLPP1, PLPP2, PLPP3, PMPCA, PMPCB, PNLIP, PNPT1, POLG, POLG2, POLRMT, PON1, PPARG, PPARGC1A, PPIE, PPIF, PPOX, PRDX1, PRDX2, PRDX3, PRDX5, PRDX6, PRIMPOL, PRKAB1, PRKAG1, PRR5L, PSEN2, PTEN, PUS1, PUS10, QPRT, QRSL1, RAD51C, RARS1, RARS2, RHOT1, RHOT2, RICTOR, ROMO1, RPE, RPIA, RRM2B, RTN4IP1, SAMM50, SARS2, SATB1, SATB2, SC5D, SCO1, SDHA, SDHAF1, SDHAF2, SDHB, SDHC, SDHD, SELENOI, SERAC1, SESN2, SHC1, SIGMAR1, SIRT2, SIRT3, SIRT4, SIRT5, SLC25A1, SLC25A11, SLC25A12, SLC25A19, SLC25A23, SLC25A26, SLC25A3, SLC25A37, SLC25A4, SLC25A5, SLC25A6, SLC27A2, SLC27A5, SLIRP, SMARCA5, SMDT1, SOD1, SOD2, SOD3, SPG7, SPTLC1, SPTLC2, SPTLC3, SPTSSA, SPTSSB, SQSTM1, SREBF1, SREBF2, SSBP1, STAR, STUB1, SUCLA2, SUCLG1, SUCLG2, SUGCT, SUPV3L1, SURF1, TACO1, TALDO1, TECR, TET2, TFAM, TFB1M, TFB2M, TFIP11, TIGAR, TIMM10, TIMM13, TIMM17A, TIMM17B, TIMM22, TIMM23, TIMM44, TIMM50, TIMM8A, TIMM8B, TIMM9, TIMMDC1, TK2, TKTL1, TMCO6, TMEM70, TOMM20, TOMM22, TOMM34, TOMM40, TOMM40L, TOMM7, TOMM70, TP53, TPI1, TRAP1, TRIAP1, TRIB3, TRMU, TSFM, TTI1, TUFM, TXN, TXN2, TYMP, TYMS, UCP1, UCP2, UCP3, UNG, UQCC1, UQCC2, UQCR10, UQCR11, UQCRB, UQCRC1, UQCRC2, UQCRFS1, UQCRH, UQCRQ, VDAC1, VRK2, YARS2, YME1L1, ZNF746
Column: 11357_2022_634_MOESM1_ESM.docx-1-Gene_Symbol
Caption: according to GO and detailed gene summaries provided by GeneCards (Fig. 1a and Tables **S1**)  Supplementary file1 (DOCX 622 KB)

Genes (41): AACS, ACACA, ACADM, ACER2, ACSM1, ALDH3B1, ATAD3C, ATP5F1E, CHCHD6, COQ6, CYCS, CYP11B2, DDX3X, DLST, DMAC2L, ECHDC3, EIF4G2, GCK, GFM1, GPD2, H3-3B, HMGCL, HMGCS2, HSPB7, KGD4, LETM1, ME2, MFF, MRM2, MSRA, MTAP, NDUFA3, OGDH, PDHB, PDK4, PGK1, PIP4K2B, SDHAF2, SLC25A4, TIMM9, TOMM40L
Column: 11357_2022_634_MOESM1_ESM.docx-2-Gene_Symbol
Caption: according to GO and detailed gene summaries provided by GeneCards (Fig. 1a and Tables **S1**)  Supplementary file1 (DOCX 622 KB)

Genes (16): AACS, ALDH3B1, DMAC2L, ECHDC3, GFM1, HMGCL, HSPB7, ME2, MSRA, MTAP, NDUFA3, PDK4, PIP4K2B, SDHAF2, TIMM9, TOMM40L
Column: 11357_2022_634_MOESM1_ESM.docx-3-SKAT-C
Caption: according to GO and detailed gene summaries provided by GeneCards (Fig. 1a and Tables **S1**)  Supplementary file1 (DOCX 622 KB)

Genes (86): AACS, ABCB8, ACACA, ACACB, ACADM, ACAT1, ACAT2, ACSM1, ACSM2A, AKAP1, ALDOA, APIP, ATXN3, COQ6, COX11, COX15, COX4I2, COX5B, CPS1, CPT2, CYBB, CYC1, CYCS, DEPTOR, DLST, DMAC2L, FAR1, FIS1, GFM1, GLS2, HARS2, HK2, HMGCS1, HMGCS2, ISCU, ITPR1, KIF1B, LRPPRC, ME2, MFF, MFN2, MPV17, MRPL11, MRPL51, MTAP, MTOR, MUTYH, NARS2, NDUFA1, NDUFC1, NDUFS1, NDUFS2, NOS1, NOX1, NQO1, OGG1, OMA1, OXA1L, PARP2, PCCB, PCK1, PDHB, PDP1, PFKM, PMPCB, PPOX, PRKAB1, PRR5L, RARS1, SAMM50, SHC1, SLC25A37, SLC25A4, SLC27A5, SOD1, SPG7, SPTLC2, STIP1, SUCLA2, SUCLG2, TOMM20, TOMM40, TOMM40L, UQCC1, UQCRC2, YARS2
Column: 11357_2022_634_MOESM1_ESM.docx-5-Gene
Caption: according to GO and detailed gene summaries provided by GeneCards (Fig. 1a and Tables **S1**)  Supplementary file1 (DOCX 622 KB)

Genes (54): AACS, ABCB8, ACACB, ACADM, ACAT1, ACSM2A, AKAP1, ALDOA, ATXN3, COX11, COX15, COX4I2, CPS1, CPT2, CYBB, DEPTOR, DMAC2L, FAR1, GLS2, HARS2, ISCU, ITPR1, KIF1B, LRPPRC, MFN2, MPV17, MRPL11, MRPL51, MTOR, MUTYH, NARS2, NDUFA1, NDUFS1, NDUFS2, NOX1, OGG1, OMA1, OXA1L, PCCB, PDP1, PFKM, PMPCB, PPOX, PRKAB1, PRR5L, SAMM50, SHC1, SLC25A37, SOD1, SPTLC2, SUCLA2, TOMM20, UQCC1, UQCRC2
Column: 11357_2022_634_MOESM1_ESM.docx-6-VARIANT_IDENTIFIERS
Caption: according to GO and detailed gene summaries provided by GeneCards (Fig. 1a and Tables **S1**)  Supplementary file1 (DOCX 622 KB)

Genes (18): ACACB, ACADM, ALDOA, ATXN3, CYBB, DEPTOR, FAR1, HARS2, ISCU, ITPR1, KIF1B, LRPPRC, MFN2, NDUFS2, PMPCB, PRR5L, SAMM50, SPTLC2
Column: 11357_2022_634_MOESM1_ESM.docx-7-Variant_Identifiers
Caption: according to GO and detailed gene summaries provided by GeneCards (Fig. 1a and Tables **S1**)  Supplementary file1 (DOCX 622 KB)

Paper: PMC9886794
